Paper: PMC4833428
Source: Rummagene, which extracts columns of genes from supplementary tables. Genes are given as human symbols even where the study used another organism, and not in the table's order.

Column: pone.0153689.s002.xlsx-Sheet1-S1_Table
Caption: we identified protein-coding genes whose deletion significantly affected MV4-11 cell growth (Fig 1B and **S1 Table**)  Protein-coding genes significantly affecting MV4-11 cell growth.(XLSX)  Click here for additional data file
Genes (1245): A4GALT, AAMP, AARS1, ABCA1, ABCA7, ABCD4, ABHD14A, ABHD15, ABHD16A, ABHD17C, ABL2, ABRAXAS1, ACACA, ACAP1, ACLY, ACOT7, ACSF2, ACSL1, ACSL3, ACSL4, ACTR6, ACVR1, ADAM10, ADAM9, ADAMTS10, ADCK2, ADCY7, ADIPOR1, ADORA2A, ADSS1, AFF4, AFG3L2, AGBL5, AGO3, AGTPBP1, AHDC1, AK2, AKAP8, AKR1A1, ALDH1B1, ALDOA, ALG2, ALG3, ALKBH4, ALYREF, AMFR, ANAPC16, ANGPTL6, ANKFY1, ANKRD49, ANKS1A, ANP32A, ANTXR2, ANXA2, AP1S3, AP2A1, AP5M1, APOBEC3G, APOL6, APPBP2, ARAP3, ARB2A, ARHGAP11B, ARHGEF10L, ARHGEF6, ARID4A, ARIH1, ARL16, ARMCX5, ARNT, ASAH1, ATAD5, ATF5, ATF6, ATG2B, ATG7, ATL3, ATN1, ATOSB, ATP11B, ATP5PD, ATP5PO, ATP6V0C, ATP6V0D1, ATP6V1C1, ATP6V1C2, ATP6V1E2, ATXN3, AUNIP, AZI2, B2M, B3GALNT1, B3GNT5, B9D1, B9D2, BAG1, BAG3, BANP, BASP1, BATF3, BAZ2B, BCAP29, BCL2, BCL7A, BCR, BCS1L, BFAR, BICDL1, BICRAL, BIRC6, BIVM, BLM, BLOC1S6, BMI1, BMP8B, BNIP3, BOLA2, BORA, BRD4, BRMS1, BROX, BRPF3, BRWD3, BTD, BTF3L4, C11orf24, C18orf21, C1GALT1, C1GALT1C1, C1RL, C8orf44-SGK3, CAB39, CABIN1, CALR, CAMTA1, CAPG, CARHSP1, CASP7, CASP8, CAST, CBFB, CBL, CBR1, CBX6, CC2D1A, CCDC136, CCDC137, CCDC138, CCDC14, CCDC167, CCDC17, CCDC170, CCDC34, CCDC47, CCDC50, CCDC59, CCDC92, CCDC93, CCL3, CCNA2, CCNC, CCND3, CCNDBP1, CCNT1, CCR1, CCSER2, CCZ1, CCZ1B, CD163L1, CD52, CD9, CDADC1, CDAN1, CDC16, CDC20, CDC42EP4, CDC45, CDCA8, CDIN1, CDIPT, CDK11B, CDK12, CDK18, CDK7, CDKN2A, CDR2, CDS2, CEBPB, CEBPD, CEBPZ, CELF6, CENPL, CEP41, CERS5, CFL2, CHD3, CHMP4A, CHP1, CHPF, CHTOP, CHUK, CIP2A, CISH, CITED2, CLCN7, CLEC16A, CLN5, CLPB, CLSTN2, CLSTN3, CMIP, CMPK1, CMTR1, CNOT10, CNOT11, CNOT9, CNP, CNTROB, COA5, COG3, COG7, COL27A1, COLGALT1, COMMD1, COMMD4, COPB2, COQ6, COX15, COX18, COX4I1, COXFA4, CPEB2, CRAMP1, CSF1R, CSRP1, CTBP2, CTCF, CTDP1, CTDSPL2, CTNNA1, CTSA, CTSB, CX3CR1, CXCL10, CYB5D2, CYC1, CYFIP1, CYTH4, D2HGDH, DAP3, DBN1, DCAF10, DCAF16, DCBLD1, DCPS, DCUN1D5, DDHD1, DDI2, DDT, DDTL, DDX1, DDX20, DDX21, DDX31, DDX50, DEAF1, DEDD2, DENND6A, DEPDC7, DGKG, DGKQ, DGLUCY, DHTKD1, DHX34, DHX36, DHX9, DIMT1, DIS3L, DLD, DLG4, DLGAP5, DLST, DLX2, DLX4, DMAP1, DMXL1, DNAAF2, DNAH1, DNAJA4, DNAJB9, DNAJC2, DNM1L, DNMT3A, DOCK11, DOLK, DPF2, DPH2, DPH6, DTX2, DUSP18, DUSP7, DUT, DVL3, DXO, DYNC1H1, DYNLT5, DYRK2, E4F1, EBNA1BP2, ECI2, EDC3, EEA1, EFCAB7, EGR3, EHHADH, EIF2B2, EIF3B, EIF3D, EIF3G, EIF3I, EIF3J, EIF3M, EIF5, ELMOD2, ELP1, ELP3, ELP6, EMC1, EME2, EOGT, EP300, EPM2A, ERI2, ESRRA, ESS2, EVI2B, EXOC3, EXOSC7, EXT2, FADS1, FAIM, FAM168A, FAM193B, FAM53B, FANCA, FASN, FBXL12, FBXL19, FBXL6, FBXO30, FBXO5, FBXW4, FCGR1A, FCHO1, FCRLB, FECH, FEM1C, FERMT1, FGFR1, FGGY, FIBP, FKBP14, FLCN, FNBP4, FOSL1, FRA10AC1, FRRS1, FRY, FUBP1, FUS, FYRD1, FZD3, G2E3, GABPB1, GADD45GIP1, GALM, GANC, GARIN1A, GARNL3, GATAD2A, GCDH, GDPD4, GEMIN4, GEMIN5, GFER, GFM2, GGH, GIMAP2, GIN1, GIT1, GLA, GLE1, GLMP, GMEB1, GMEB2, GNAI1, GNAS, GNG10, GNL1, GNMT, GNPAT, GNPNAT1, GNPTG, GOLGA3, GP9, GPATCH8, GPD2, GPI, GPKOW, GPN2, GPRIN1, GPSM2, GPX4, GSTCD, GTF2IRD1, GTF3C1, GTF3C4, GTPBP1, GTPBP3, GUSB, GZF1, H2AC11, H2AC14, H2AC21, H3C11, H3C13, H3C8, H4C13, H4C6, HACD2, HAGH, HARS2, HCFC2, HDAC10, HDAC6, HEATR1, HEBP2, HECTD1, HEG1, HEMK1, HERC1, HGSNAT, HIPK1, HIRA, HJURP, HLA-C, HM13, HMGCL, HMGN4, HMX2, HNRNPA1, HNRNPA2B1, HNRNPC, HNRNPH1, HOOK2, HOOK3, HOXA10, HOXA9, HSD17B7, HSPA5, HSPE1, HTRA2, HYAL3, HYI, HYPK, IBTK, ICAM4, ICE1, IDI1, IFIT1, IFITM1, IFITM2, IFTAP, IGF1R, IGF2BP2, IGFBP2, IGFBP7, IGHMBP2, IL10RB, IL21R, IL2RG, ILK, IMMT, INTU, IQCB1, IRAG2, IRAK4, IRF2BP2, IRF4, IRF9, IRX3, ISY1, ITGB1, ITGB5, IVD, IWS1, JKAMP, JMJD1C, JMJD7, JUND, KANK2, KANSL2, KAT7, KATNAL1, KBTBD11, KBTBD8, KCTD7, KDELR3, KDM6A, KICS2, KIDINS220, KIF24, KLF16, KLF2, KLHL24, KLHL5, KNL1, KPNB1, KRIT1, KTI12, KYAT3, L3MBTL2, LANCL1, LARS2, LAT2, LEMD3, LENG9, LETM1, LGALS8, LIN7C, LLGL1, LMBR1, LNP1, LNPK, LRCH4, LRIG1, LRP8, LRRC23, LRRC26, LRRC40, LRRC8B, LSM1, LSM10, LSM3, LSM6, LSM7, LTN1, LUZP1, LYAR, LZIC, LZTS2, MACROD1, MAFK, MAGOHB, MAK16, MAN2A1, MAN2A2, MANEAL, MAP3K7, MAPK3, MAPK6, MAPK7, MAPKAPK3, MAPKAPK5, MAPKBP1, MAPRE2, MAU2, MB21D2, MC1R, MCAT, MCM10, MCM3AP, MCRIP2, MCTP1, ME2, ME3, MEAK7, MED13L, MED20, MED27, MED30, MEIS1, MEN1, METTL14, METTL9, MEX3A, MGA, MGST2, MID1IP1, MIEN1, MIGA2, MINAR1, MKRN3, MLF2, MLXIP, MMAB, MOB1A, MOB4, MORC2, MOSPD1, MPV17L, MRM2, MRPL16, MRPL18, MRPL28, MRPL3, MRPL32, MRPL54, MRPL57, MRPS10, MRPS16, MRPS21, MRPS25, MRPS7, MSL2, MT1X, MTCL2, MTF2, MTMR3, MTMR4, MTO1, MTR, MTRR, MUC1, MVB12A, MVB12B, MXD4, MYCL, MYO1G, MYO7B, MYOZ1, MYSM1, MZF1, NAA25, NAA50, NADK2, NAP1L4, NAPRT, NBAS, NCKAP1L, NCLN, NDC80, NDRG3, NDUFAF6, NDUFB10, NDUFB8, NDUFS2, NDUFS8, NDUFV2, NDUFV3, NEDD8-MDP1, NEIL3, NEK4, NEU1, NEU3, NFAM1, NFKB1, NFKBIA, NFKBIE, NFX1, NFXL1, NGDN, NIPSNAP1, NKAPD1, NLE1, NLRP3, NMNAT1, NOA1, NOAZFP, NOM1, NOMO1, NONO, NOP2, NQO2, NR1D2, NR2C1, NRAS, NRBP1, NSF, NT5C, NUDT14, NUDT5, NUDT6, NUDT9, NUFIP1, NUP155, NUP188, OGFOD1, OGFRL1, OPLAH, ORMDL3, OS9, OSBPL2, OSBPL8, OSM, OTUD5, P2RX4, P3H4, PABIR1, PACS1, PAK4, PANX1, PAQR3, PARP6, PARVG, PBDC1, PBRM1, PC, PCCB, PCDHGA6, PCDHGB7, PCGF1, PCIF1, PCLAF, PCSK4, PDAP1, PDCD11, PDE8A, PDIA5, PDIK1L, PDK3, PDP2, PEAK1, PELI1, PEX11G, PEX6, PGAP2, PGGHG, PHACTR2, PHF20, PHF21A, PHF5A, PHLDA2, PI4KA, PIGU, PIK3C3, PIM2, PIP5K1C, PIWIL4, PKM, PKMYT1, PLA2G12A, PLAAT4, PLBD2, PLD6, PLEKHO2, PLOD3, PLPBP, PLXNC1, PM20D2, PMAIP1, PMP22, PMVK, PNMA1, PNPO, POGK, POLD2, POLDIP3, POLE3, POLL, POLR1E, POLR1H, POLR2D, POLR2E, POLR2J, POLR3H, POLR3K, POM121C, POMGNT1, POP5, POPDC2, POU5F2, PPCDC, PPIL4, PPM1D, PPM1F, PPP1R10, PPP1R15A, PPP1R3F, PPP4C, PRCP, PRDM15, PRDX2, PRIM1, PRKAR1A, PRKCE, PRPF3, PRPF38A, PRPF39, PRPF40A, PRPF6, PRSS57, PSMB1, PSMB3, PSMB6, PSMC1, PSMC6, PSMG4, PTBP3, PTCD2, PTER, PTK2B, PTMS, PTP4A1, PTPMT1, PTPN11, PTPRE, PTPRG, PTTG1, PUS3, PVR, PYCR3, QNG1, RAB11B, RAB21, RAB22A, RAB23, RAB28, RAB29, RAB2B, RAB4B, RAB5A, RAB5C, RAB5IF, RAB8A, RACK1, RAD23A, RAD51C, RAD9A, RAD9B, RALY, RAMP1, RAN, RANBP9, RAP1GAP2, RASSF2, RASSF4, RASSF5, RBKS, RBM14, RBM18, RCAN1, RCAN3, RECK, RECQL5, RELL1, REPS1, RFC4, RFX1, RFX2, RFXANK, RGS12, RHEBL1, RIC8B, RMDN2, RNF111, RNF126, RNF139, RNF149, RNF157, RNF25, RNF34, RNF7, RNMT, RNPC3, RPAP2, RPF2, RPGRIP1L, RPL11, RPL13, RPL14, RPL23, RPL24, RPL27, RPL32, RPL34, RPL35, RPL36A, RPL38, RPL7, RPL8, RPLP0, RPP21, RPP38, RPRD1A, RPS15A, RPS18, RPS24, RPS25, RPS26, RPS27A, RPS4X, RPS6KA2, RPUSD4, RRP12, RRP7A, RRP9, RSL24D1, RTP4, RTRAF, RUSC2, RYK, SAFB2, SAMD4B, SAP25, SAPCD1, SAPCD2, SAR1A, SCAP, SCML1, SCRIB, SECISBP2, SEH1L, SEL1L3, SELENOT, SELENOW, SELPLG, SEMA4B, SEMA7A, SENP8, SEPHS2, SERGEF, SERP1, SERPINB8, SESN2, SETD2, SETD7, SETDB1, SEZ6L2, SF3B1, SF3B4, SFPQ, SGO2, SH3BGR, SHARPIN, SHLD1, SHMT1, SIAH1, SIRT1, SIVA1, SKI, SKIC8, SLC13A3, SLC15A2, SLC16A1, SLC16A13, SLC25A15, SLC25A25, SLC2A9, SLC31A1, SLC35F6, SLC35H1, SLC38A2, SLC39A8, SLC41A3, SLC45A3, SLC60A2, SLC71A2, SLC8B1, SLIRP, SMAD4, SMARCD1, SMC2, SMCO4, SMIM12, SMIM8, SMUG1, SMYD2, SMYD3, SMYD4, SNRNP48, SNRPB, SNRPD1, SNRPE, SNX11, SNX16, SOD1, SOX4, SP1, SPA17, SPHK1, SPIN2B, SPINT1, SPNS2, SPOUT1, SPP1, SPPL2B, SPRY2, SRCAP, SRGAP2B, SRRM2, SRSF2, SRSF5, SRSF6, SS18L2, SSBP1, SSBP3, SSNA1, ST20-MTHFS, ST3GAL4, ST3GAL6, ST6GALNAC6, STAR, STAT5A, STK11, STK17A, STK32C, STK38, STN1, STRBP, STRIP2, STRN4, STS, STT3B, STUB1, SUMO2, SUMO3, SUPT3H, SYAP1, SYCP2, SYK, SYMPK, SYNCRIP, SYNGAP1, SYS1, TAB1, TACC3, TAF11, TAF12, TAF6L, TAF8, TAOK1, TARBP2, TAS2R13, TAS2R41, TBC1D12, TBC1D19, TBCA, TBCC, TBCK, TBP, TBPL1, TCEANC, TCF3, TEF, TENT2, TESC, TET3, TEX261, TEX264, TFB1M, TFCP2, TGIF1, TGM2, THAP3, THOC3, THUMPD2, TIAM2, TIFAB, TIGD6, TIMP2, TIPE2, TKT, TLR2, TLR6, TMA7, TMBIM1, TMED3, TMED7, TMED9, TMEM101, TMEM126B, TMEM14B, TMEM14C, TMEM160, TMEM165, TMEM254, TMEM50B, TMEM69, TMEM79, TMSB4Y, TMX2, TNFRSF10C, TNFSF12-TNFSF13, TNNI2, TNRC6A, TOB2, TONSL, TOP1MT, TOP2A, TOR1AIP1, TP53, TP53INP1, TPRA1, TPT1, TRA2B, TRAF7, TRAPPC2L, TRAPPC4, TRAPPC8, TRIM39, TRIM68, TRIR, TRMT11, TRMU, TSEN15, TSGA10, TSPYL1, TTF2, TTPAL, TUBB, TUBGCP3, TUBGCP4, TUBGCP6, TUFM, TUT1, TXN2, TXNDC16, TXNDC5, TXNIP, TXNL1, TXNL4B, TYSND1, TYW1, U2AF2, UBA7, UBAC1, UBE2D2, UBE2G2, UBE2M, UBE2S, UBE2T, UBE3C, UBLCP1, UBOX5, UCK1, UFD1, UFM1, UGCG, ULK1, UMPS, UNC50, UPF2, UQCRC2, USF2, USO1, USP15, USP3, UTP18, UTP23, UTP4, VCF1, VDAC1, VEGFA, VILL, VKORC1L1, VOPP1, VPS37C, VPS41, VPS72, WBP4, WDCP, WDHD1, WDR31, WDR45, WDR5, WDR7, WDR73, WDR91, WEE1, WIPF1, WIPI1, WNT6, WWC3, XBP1, XKR6, XPR1, XRCC3, YIPF4, YIPF5, YLPM1, YY1, ZBTB12, ZBTB24, ZBTB34, ZCRB1, ZDHHC13, ZDHHC14, ZDHHC16, ZDHHC21, ZDHHC4, ZDHHC5, ZFAT, ZFP1, ZFYVE27, ZKSCAN3, ZKSCAN4, ZMIZ1, ZNF114, ZNF134, ZNF136, ZNF18, ZNF2, ZNF20, ZNF211, ZNF23, ZNF235, ZNF250, ZNF251, ZNF354B, ZNF384, ZNF407, ZNF428, ZNF445, ZNF449, ZNF470, ZNF480, ZNF497, ZNF506, ZNF517, ZNF519, ZNF524, ZNF543, ZNF547, ZNF566, ZNF576, ZNF582, ZNF589, ZNF621, ZNF638, ZNF695, ZNF70, ZNF737, ZNF740, ZNF763, ZNF765, ZNF766, ZNF775, ZNF782, ZNF805, ZNF808, ZNF837, ZNF85, ZNF92, ZNG1A

Column: pone.0153689.s004.xlsx-Sheet1-Unnamed_1
Caption: also used our dataset to identify miRNAs predicted to target known oncogenes and TSGs (**S3 Table**)  Anti-correlation functional profiling identifies miRNA-protein coding gene (PCG) pairs that regulate MV4-11 cell growth.(XLSX)  Click here for additional data file
Genes (400): ABCA1, ABL2, ACSL1, ACSL3, ACSL4, ACVR1, ADAM10, ADAM9, AFF4, AK2, ALDOA, ALG2, AMFR, ANKFY1, ANKRD49, ANTXR2, AP1S3, APPBP2, ARHGEF6, ARID4A, ARIH1, ASAH1, ATG2B, ATG7, ATL3, ATP6V1C1, ATXN3, AZI2, B3GNT5, BANP, BASP1, BAZ2B, BCAP29, BCL2, BCL7A, BIRC6, BIVM, BMI1, BRPF3, BRWD3, BTF3L4, C1GALT1, C8orf44-SGK3, CAMTA1, CARHSP1, CAST, CBFB, CBL, CCDC17, CCDC47, CCDC92, CCDC93, CCL3, CCNA2, CCNC, CCND3, CDCA8, CDIN1, CDK12, CDK18, CDS2, CEBPB, CEBPD, CEBPZ, CELF6, CERS5, CFL2, CHD3, CHUK, CITED2, CLCN7, CMIP, CMPK1, COG3, COX15, COXFA4, CPEB2, CSF1R, CTCF, CTDSPL2, CTSB, DBN1, DCAF10, DDHD1, DDI2, DGKG, DGKQ, DHX9, DLD, DLST, DMXL1, DNAJB9, DNMT3A, DPF2, DTX2, DUSP18, DUSP7, DVL3, DYRK2, EDC3, EEA1, EGR3, EIF3B, EIF3J, EIF5, ELMOD2, ELP1, ESRRA, ESS2, FADS1, FAM168A, FAM53B, FANCA, FBXL12, FBXL19, FBXO30, FECH, FEM1C, FOSL1, FUBP1, FYRD1, FZD3, G2E3, GABPB1, GDPD4, GIT1, GMEB2, GNAI1, GNAS, GNG10, GNL1, GNPNAT1, GOLGA3, GTPBP1, GUSB, GZF1, HCFC2, HEATR1, HECTD1, HEG1, HEMK1, HIPK1, HNRNPA1, HNRNPA2B1, HNRNPC, HOOK3, HOXA10, HOXA9, HSPE1, IBTK, IGF1R, IGF2BP2, IQCB1, IRF2BP2, IRF4, JMJD1C, JUND, KANK2, KAT7, KATNAL1, KBTBD11, KBTBD8, KCTD7, KDM6A, KICS2, KLHL24, KLHL5, KPNB1, KRIT1, LEMD3, LENG9, LETM1, LIN7C, LMBR1, LNPK, LRIG1, LRP8, LRRC40, LRRC8B, LTN1, LUZP1, MAGOHB, MANEAL, MAPK6, MAPKBP1, MAPRE2, MAU2, MB21D2, ME2, MED13L, MEIS1, MEX3A, MGA, MGST2, MID1IP1, MIGA2, MINAR1, MKRN3, MLXIP, MRPS25, MSL2, MTF2, MTMR3, MTR, MXD4, NAA25, NAA50, NCLN, NDRG3, NEU3, NFXL1, NGDN, NKAPD1, NONO, NR1D2, NRAS, NRBP1, NUFIP1, OGFOD1, OS9, OSBPL2, OSBPL8, PABIR1, PACS1, PBRM1, PC, PCLAF, PDAP1, PDIK1L, PDK3, PDP2, PEAK1, PELI1, PGAP2, PHACTR2, PHF20, PHF21A, PHLDA2, PI4KA, PIM2, PIP5K1C, PLEKHO2, PLPBP, PLXNC1, PM20D2, PMAIP1, PMP22, POGK, POLE3, POLL, POLR2D, POM121C, PPM1D, PPM1F, PPP1R3F, PPP4C, PRKAR1A, PRKCE, PRPF3, PRPF40A, PTER, PTK2B, PTP4A1, PTPMT1, PTPN11, PTPRE, PTPRG, RAB22A, RAB23, RAB29, RAB2B, RAB4B, RAB8A, RAD9B, RANBP9, RAP1GAP2, RASSF2, RASSF4, RBM14, RCAN1, RCAN3, RECK, RECQL5, RELL1, RFX1, RFX2, RFXANK, RHEBL1, RNF111, RNF139, RNF157, RNF34, RNF7, RNMT, RPRD1A, SAMD4B, SAR1A, SEMA4B, SEPHS2, SERP1, SESN2, SETD2, SETD7, SEZ6L2, SFPQ, SHMT1, SKI, SLC25A15, SLC31A1, SLC35H1, SLC38A2, SLC71A2, SMAD4, SMARCD1, SMUG1, SNX16, SOD1, SOX4, SP1, SPPL2B, SRCAP, SRSF2, SRSF6, SSBP3, STK17A, STK38, STN1, STRBP, STRN4, SUMO3, SUPT3H, SYNCRIP, SYNGAP1, TAF11, TAOK1, TARBP2, TBC1D12, TBP, TBPL1, TCF3, TEF, TENT2, TET3, TEX261, TFCP2, TGIF1, TGM2, THAP3, TIMP2, TLR6, TMEM50B, TNRC6A, TOB2, TP53, TP53INP1, TRA2B, TRAF7, TRAPPC8, TRIM39, TRIM68, TTPAL, TUFM, TXN2, TXNDC5, TXNL1, UBAC1, UBE2D2, UBE2G2, UFM1, UGCG, ULK1, USO1, USP15, VCF1, VDAC1, VKORC1L1, VOPP1, VPS37C, WDHD1, WDR45, WDR5, WDR7, WEE1, WIPF1, XKR6, XPR1, YIPF5, YY1, ZBTB34, ZDHHC21, ZDHHC5, ZMIZ1, ZNF2, ZNF407, ZNF445, ZNF449, ZNF566, ZNF621, ZNF740, ZNG1A
